Paper: PMC4445880
Gene lists read by software from the paper's tables and supplementary files (Rummagene). Names were converted to human gene symbols, whatever the organism studied; row order is not kept.

Column: v1.xml-Table_1-kinase
Genes (8): DAPK1, DYRK2, IRAK4, MYLK, PIM1, PIM2, PIM3, ROCK2

Column: v1.xml-Table_2-Unnamed_0
Genes (6): DAPK1, DAPK2, DAPK3, PIM1, PIM2, PIM3
